Paper: PMC7214181
Gene lists read by software from the paper's tables and supplementary files (Rummagene). Names were converted to human gene symbols, whatever the organism studied; row order is not kept.

Column: JCMM-24-5842.nxml--Gene
Caption: After screening, we identified **1**  The top 10 up‐regulated and top 10 down‐regulated genesUp‐regulated genesCA9CYP2S1SRMPYCR1PSAT1LDHAPAFAH1B3GPX1POLD2TSTA3Down‐regulated genesPTGS1AOC3UGT2A3GPX3CA4CA7ADH1CADH1BCA1CA2
Genes (20): ADH1B ADH1C AOC3 CA1 CA2 CA4 CA7 CA9 CYP2S1 GFUS GPX1 GPX3 LDHA PAFAH1B3 POLD2 PSAT1 PTGS1 PYCR1 SRM UGT2A3
